Paper: PMC11992228
Gene lists read by software from the paper's tables and supplementary files (Rummagene). Names were converted to human gene symbols, whatever the organism studied; row order is not kept.

Column: 41389_2025_554_MOESM1_ESM.pdf-1-Unnamed_0
Genes (10): ATP5MF NDUFA10 NDUFA8 NDUFA9 NDUFAB1 NDUFS2 NDUFS8 NDUFV1 NDUFV2 PPA1
